Source: Rummagene, which extracts columns of genes from supplementary tables. Genes are given as human symbols even where the study used another organism, and not in the table's order.

Genes (8): ULBP2, PLXNA4, S100A5, RORB, TGFBR3, GIPR, FAM3B, LTF
Column: 12935_2021_Article_2066.nxml--ID
Caption: survival information into a training set and a test set at a ratio of **1**  Multivariate Cox regression analysis for PFI of eight IRGs in PTCULBP2S100A5LTFPLXNA4FAM3BGIPRRORBTGFBR3

Paper: PMC8281689
